Source: Rummagene, which extracts columns of genes from supplementary tables. Genes are given as human symbols even where the study used another organism, and not in the table's order.

Genes (13): IFNG CA9 MUC1 ALOXE3 DRD5 MT3 MIOX ALB BNIP3 PRKAA2 PLIN4 DPP4 NOS2
Column: fonc-12-833834.nxml--Unnamed_0
Caption: 5 genes (containing PLIN4, PRKAA2, BNIP3, MT3, and ALB) highly expressed in LCRC ( **Table 1**)  14 DE-FRGs expression results in left- and right- colorectal cancerCA9IFNGNOS2MUC1MIOXALOXE3DPP4OC1S5-TXNDDRD5ALBPLIN4PRKAA2BNIP3MT3

Paper: PMC8899601
